Paper: PMC8762210
Source: Rummagene, which extracts columns of genes from supplementary tables. Genes are given as human symbols even where the study used another organism, and not in the table's order.

Column: Table1.DOC-3-Supplementary_table_6_PI3K_pathway_PPI; Table6.XLSX-PI3K-Supplementary_table_6_PI3K_pathway
Caption: Click here for additional data file
Genes (266): AKT1, AKT2, AKT3, ANGPT1, ATF2, ATF4, ATF6B, BAD, BCL2, BCL2L1, BCL2L11, BDNF, CASP9, CCND1, CCND2, CCND3, CCNE1, CD19, CDC37, CDK2, CDK4, CDK6, CDKN1A, CHAD, CHRM1, CHRM2, COL1A1, COL1A2, COL2A1, COL4A1, COL4A2, COL4A3, COL4A4, COL4A5, COL4A6, COL6A2, COL6A3, COL6A5, COL6A6, COL9A1, COL9A2, COMP, CREB1, CREB3, CREB3L2, CREB3L4, CREB5, CRTC2, CSF1, CSF1R, CSH1, CSH2, DDIT4, EFNA3, EFNA4, EFNA5, EGF, EGFR, EIF4B, EIF4E, EIF4E1B, EIF4E2, EPHA2, EPO, ERBB2, ERBB3, ERBB4, F2R, FASLG, FGF1, FGF16, FGF18, FGF19, FGF2, FGF22, FGF3, FGF4, FGF7, FGF9, FGFR1, FGFR2, FGFR3, FGFR4, FLT1, FLT3, FLT3LG, FN1, FOXO3, G6PC1, G6PC2, GH1, GH2, GHR, GNB1, GNB3, GNB4, GNB5, GNG10, GNG12, GNG2, GNG4, GNGT2, GRB2, GSK3B, GYS1, GYS2, HGF, HSP90B1, IFNA10, IFNA16, IFNA17, IFNA21, IFNA4, IFNAR2, IGF1R, IGF2, IKBKB, IL2RA, IL2RB, IL4R, IL6R, IL7R, INS, INSR, IRS1, ITGA1, ITGA10, ITGA11, ITGA2, ITGA2B, ITGA3, ITGA4, ITGA5, ITGA6, ITGA7, ITGA8, ITGA9, ITGAV, ITGB1, ITGB3, ITGB4, ITGB5, ITGB6, ITGB8, JAK1, JAK3, KDR, KIT, KITLG, KRAS, LAMA1, LAMA2, LAMA3, LAMA4, LAMA5, LAMB1, LAMB2, LAMC1, LAMC2, LAMC3, LPAR1, LPAR2, LPAR3, LPAR4, LPAR5, LPAR6, MAGI1, MAGI2, MAP2K1, MAP2K2, MAPK1, MCL1, MDM2, MET, MLST8, MTCP1, MTOR, MYB, NFKB1, NGF, NGFR, NOS3, NTF3, NTRK1, NTRK2, OSMR, PCK2, PDGFA, PDGFB, PDGFC, PDGFRA, PDGFRB, PDPK1, PHLPP1, PHLPP2, PIK3AP1, PIK3CA, PIK3CB, PIK3CD, PIK3R1, PIK3R3, PIK3R6, PKN1, PKN2, PKN3, PPP2CA, PPP2CB, PPP2R1B, PPP2R2A, PPP2R2B, PPP2R2C, PPP2R2D, PPP2R3A, PPP2R5A, PPP2R5B, PPP2R5C, PPP2R5D, PPP2R5E, PRKAA1, PRKAA2, PRKCA, PRL, PRLR, PTEN, PTK2, RAC1, RAF1, RBL2, RELA, RELN, RHEB, RPS6KB1, RPS6KB2, RPTOR, RXRA, SGK1, SGK2, SGK3, SOS1, SOS2, STK11, SYK, TCL1A, TGFA, THBS1, THBS2, THBS3, THEM4, TLR2, TNC, TNN, TNR, TNXB, TP53, TSC1, TSC2, VEGFA, VEGFB, VEGFD, VTN, VWF, YWHAB, YWHAE, YWHAG, YWHAH, YWHAQ

Column: Table1.DOC-3-Supplementary_table_6_PI3K_pathway_PPI_4; Table6.XLSX-PI3K-Unnamed_4
Caption: Click here for additional data file
Genes (62): COL1A1, COL1A2, COL2A1, COL4A1, COL4A2, COL4A3, COL4A4, COL4A5, COL4A6, COL6A2, COL6A3, COL6A5, COL6A6, COL9A1, COL9A2, EGF, EGFR, ERBB2, FGF1, FGF2, FGF4, FGF7, HGF, INS, ITGA1, ITGA10, ITGA11, ITGA2, ITGA2B, ITGA3, ITGA4, ITGA5, ITGA6, ITGA7, ITGA8, ITGA9, ITGAV, ITGB1, ITGB3, ITGB4, ITGB5, ITGB6, ITGB8, KDR, KRAS, LAMA1, LAMA2, LAMA3, LAMA4, LAMA5, LAMB1, LAMB2, LAMC1, LAMC2, LAMC3, NGF, PIK3CA, PIK3R1, PTK2, SOS1, THBS1, THBS2

Column: Table1.DOC-3-Supplementary_table_6_PI3K_pathway_PPI_8; Table6.XLSX-PI3K-Unnamed_8
Caption: Click here for additional data file
Genes (41): AKT1, AKT2, ANGPT1, BCL2L1, BCL2L11, BDNF, CASP9, CCND1, CDKN1A, COMP, CREB1, ERBB3, ERBB4, FGF16, FGF18, FGF19, FGF22, FGF3, FGF9, FGFR1, FGFR2, FGFR3, FOXO3, IGF1R, IGF2, JAK1, KITLG, MAP2K1, MCL1, MDM2, MET, MTOR, PDGFB, PDGFRA, PDGFRB, PIK3CB, PTEN, RAF1, VEGFA, VTN, VWF

Column: Table1.DOC-3-Unnamed_12; Table6.XLSX-PI3K-Unnamed_12
Caption: Click here for additional data file
Genes (53): AKT3, CCND2, CDK2, CDK4, CDK6, CHRM1, CHRM2, EIF4E, EPHA2, F2R, FGFR4, FLT1, GNB1, GNB3, GNB4, GNB5, GNG10, GNG12, GNG2, GNG4, GNGT2, GRB2, GSK3B, INSR, IRS1, JAK3, KIT, LPAR1, LPAR2, LPAR3, LPAR4, LPAR5, LPAR6, MAP2K2, MAPK1, NFKB1, NGFR, NTF3, NTRK1, NTRK2, PDGFA, PIK3R6, RELA, RELN, RHEB, RPS6KB1, RPS6KB2, SGK1, STK11, TP53, TSC1, TSC2, VEGFD

Column: Table1.DOC-3-Unnamed_16; Table6.XLSX-PI3K-Unnamed_16
Caption: Click here for additional data file
Genes (33): BCL2, CCNE1, CSF1, CSF1R, EPO, FASLG, FLT3, FN1, PDGFC, PDPK1, PHLPP1, PPP2CA, PPP2CB, PPP2R2A, PPP2R2B, PPP2R2C, PPP2R2D, PPP2R3A, PPP2R5A, PPP2R5B, PPP2R5C, PPP2R5E, RAC1, RPTOR, SGK3, TGFA, TLR2, VEGFB, YWHAB, YWHAE, YWHAG, YWHAH, YWHAQ

Column: Table1.DOC-4-supplementary_table8_mTOR_pathway; Table8.XLSX-mTOR-supplementary_table8_mTOR_pathway
Caption: Click here for additional data file
Genes (121): AKT1, AKT1S1, AKT2, AKT3, ATP6V1A, ATP6V1C1, ATP6V1C2, ATP6V1E1, ATP6V1E2, ATP6V1F, ATP6V1G2, ATP6V1G3, ATP6V1H, BRAF, CAB39, CASTOR1, CASTOR2, CLIP1, DDIT4, DEPDC5, DVL2, DVL3, EIF4B, EIF4E, EIF4E1B, EIF4E2, FNIP1, FNIP2, FZD1, FZD2, FZD3, FZD4, FZD5, FZD6, FZD7, FZD8, FZD9, GRB10, GRB2, GSK3B, IGF1R, IKBKB, INS, INSR, IRS1, KRAS, LAMTOR1, LAMTOR3, LAMTOR5, LPIN1, LRP5, LRP6, MAP2K1, MAP2K2, MAPK1, MAPKAP1, MIOS, MLST8, MTOR, NPRL2, PDPK1, PIK3CA, PIK3CB, PIK3CD, PIK3R1, PIK3R3, PRKAA1, PRKAA2, PRKCA, PRKCB, PRKCG, PRR5, PTEN, RAF1, RHEB, RHOA, RICTOR, RNF152, RPS6KA1, RPS6KA2, RPS6KA3, RPS6KA6, RPS6KB1, RPS6KB2, RPTOR, RRAGC, SEH1L, SESN2, SGK1, SLC3A2, SLC7A5, SOS1, SOS2, STK11, STRADA, STRADB, TBC1D7, TELO2, TNF, TSC1, TSC2, TTI1, ULK1, ULK2, WDR24, WDR59, WNT1, WNT10A, WNT10B, WNT2, WNT2B, WNT3, WNT3A, WNT4, WNT5A, WNT6, WNT7B, WNT8A, WNT8B, WNT9A, WNT9B

Column: Table1.DOC-4-supplementary_table8_mTOR_pathway_4; Table8.XLSX-mTOR-Unnamed_4
Caption: Click here for additional data file
Genes (27): DVL2, DVL3, FZD1, FZD2, FZD3, FZD4, FZD5, FZD6, FZD7, FZD8, LRP5, LRP6, WNT1, WNT10A, WNT10B, WNT2, WNT2B, WNT3, WNT3A, WNT4, WNT5A, WNT6, WNT7B, WNT8A, WNT8B, WNT9A, WNT9B

Column: Table1.DOC-4-supplementary_table8_mTOR_pathway_8; Table8.XLSX-mTOR-Unnamed_8
Caption: Click here for additional data file
Genes (22): AKT1S1, AKT2, AKT3, EIF4E, GSK3B, IGF1R, INS, KRAS, MAP2K1, MAPK1, MAPKAP1, MLST8, PIK3CB, PIK3R1, RHEB, RICTOR, RPS6KB1, RPS6KB2, RPTOR, SGK1, TSC1, TSC2

Column: Table1.DOC-4-supplementary_table8_mTOR_pathway_12; Table8.XLSX-mTOR-Unnamed_12
Caption: Click here for additional data file
Genes (9): ATP6V1A, ATP6V1C1, ATP6V1C2, ATP6V1E1, ATP6V1E2, ATP6V1F, ATP6V1G2, ATP6V1G3, ATP6V1H

Column: Table1.DOC-4-supplementary_table8_mTOR_pathway_16; Table8.XLSX-mTOR-Unnamed_16
Caption: Click here for additional data file
Genes (9): AKT1, GRB2, IRS1, MTOR, PDPK1, PIK3CA, PTEN, RHOA, STK11
